Source: Rummagene, which extracts columns of genes from supplementary tables. Genes are given as human symbols even where the study used another organism, and not in the table's order.

Genes (16): ACTA2, BGN, COL3A1, FBN1, FOXE3, LOX, MAT2A, MFAP5, MYH11, MYLK, PRKG1, SMAD3, TGFB2, TGFB3, TGFBR1, TGFBR2
Column: rbccv-36-04-0535.nxml--Gene_locus
Caption: attributed to a causative mutation in one of the heritable thoracic aortic diseases genes (**Table 4**)  The HTAD genesACTA2BGNCOL3A1FBN1FOXE3LOXMAT2AMFAP5MYH11MYLKPRKG1TGFB2TGFB3TGFBR1TGFBR2SMAD3(AAT1 or FAA1)AAT2 or TAAD1

Paper: PMC8522328
